Paper: PMC5928201 (part 4 of 4)
Gene lists read by software from the paper's tables and supplementary files (Rummagene). Names were converted to human gene symbols, whatever the organism studied; row order is not kept.

Column: Table_3.xlsx-Genes_Unique_lists-Unnamed_5
Caption: using both predicted and validated targets (Supplementary Table 2 for up-regulated and Supplementary Table **3**)  Click here for additional data file
Genes (968): AAK1, AAR2, AARS1, ABCC10, ABCF1, ABCG4, ABI2, ABLIM1, ACIN1, ACSL3, ACTB, ACTG1, ACTR1A, ADAMTS10, ADAMTS5, ADAMTSL5, ADARB1, ADCY1, ADCY3, ADCY9, ADD1, ADGRB1, ADNP2, ADRA2C, AFAP1, AGRN, AHNAK, AHSA1, AKAP10, AKAP8, AKIRIN1, AKT1, AKT2, ALX4, AMBRA1, AMDHD2, ANGEL1, ANKRD13D, ANKRD52, ANLN, ANTXR1, ANXA11, ANXA7, AOC2, AP1S1, AP2A1, AP2A2, AP2B1, AP3D1, APBB1, APLP2, APOL6, APPL2, AQP1, ARAF, ARF3, ARFGEF3, ARHGAP1, ARHGAP12, ARHGAP17, ARHGEF1, ARHGEF17, ARID1A, ARL6IP5, ARL8A, ARLN, ARPP19, ARSD, ASNS, ASXL1, ATF3, ATF4, ATF7, ATG16L1, ATOSB, ATP1A2, ATP2A1, ATP5F1B, ATP5PF, ATP8B2, ATP9A, ATRX, ATXN2L, AURKAIP1, AZIN1, B4GALT5, BABAM2, BACH2, BAG6, BAX, BCL2L11, BCL9, BCL9L, BLTP2, BOK, BRD1, BRPF1, BTG1, BTG2, C10orf88, C1QTNF6, C1orf21, C1orf226, C20orf144, C21orf91, C2orf15, C5orf24, CABIN1, CABP7, CACNB1, CACNG8, CAD, CADM3, CALCOCO2, CAMK2G, CAMTA1, CAPN15, CAPNS1, CARF, CBX2, CBX5, CBX6, CBX8, CC2D1A, CCDC142, CCNT1, CD151, CD248, CD2BP2, CD59, CDAN1, CDCA4, CDCP2, CDHR3, CDIPT, CDK12, CDK5R2, CDK6, CDKN2D, CDKN3, CDR2L, CEMIP2, CEND1, CENPF, CENPO, CEP112, CEP44, CFAP43, CFL1, CFTR, CHD5, CHIC1, CHMP7, CHST10, CHSY1, CHTF8, CIAO1, CKAP5, CLDN10, CLEC16A, CLN6, CLOCK, CLSTN1, CNP, COA8, COASY, COCH, COL1A2, COL4A1, COL5A2, COL6A1, COL6A2, COLGALT1, COPS3, COTL1, COX7C, COXFA4L2, CPSF7, CREBRF, CRIM1, CSF3, CTC1, CTDNEP1, CTDSP1, CTNNB1, CTNND1, CUEDC2, CYGB, CYTH2, CYTH4, DAGLA, DCAF7, DCLRE1B, DDA1, DDB1, DDIT4, DDX17, DDX21, DDX3Y, DDX49, DDX56, DDX6, DEF8, DENND5B, DEPDC1, DEPDC5, DES, DESI1, DGKZ, DHX8, DIPK1B, DLX2, DMAP1, DMPK, DNAJB1, DNAL4, DNMT3A, DOHH, DPF2, DPYSL4, DUSP5, DYNC2H1, DYNC2I1, DYNLL2, E2F1, E2F2, EARS2, EEF1D, EFEMP1, EFNA3, EFNB2, EGFR, EHD1, EIF2S3, EIF4A1, EIF4A2, EIF4A3, EIF4EBP2, EIF4G1, EIF4G2, ELFN2, EMC10, EN2, ENTPD1, EPB41L2, EPHA10, EPHA7, EPHA8, EPN3, ERBB2, ERBB3, ERCC2, ERF, ETS1, ETV3, EVI5, EXOC5, EXOC6B, EXOC7, EZH1, FAABTP, FADS6, FAM168A, FAM168B, FAM222A, FAM8A1, FANCA, FANCD2, FASN, FASTK, FAT1, FAT3, FBL, FBRS, FBXL19, FBXL22, FBXL5, FBXO41, FBXO44, FBXW7, FCHSD1, FCHSD2, FEM1A, FHDC1, FHIT, FIZ1, FKBP10, FLII, FLNA, FLT4, FOS, FOXK1, FRS2, FSTL1, FUS, FZD4, FZD5, GAA, GABRA4, GAPDH, GATAD2B, GATD3, GCK, GDE1, GDF11, GEMIN4, GFER, GFOD1, GFPT1, GGT7, GIGYF1, GJB4, GNAS, GNB2, GNPAT, GNPNAT1, GOLGA8A, GOLGA8B, GPI, GPR26, GRAMD2A, GRAMD4, GRIPAP1, GRK2, GRSF1, GSE1, GSK3B, GSS, GTF3C4, GTPBP1, GUCD1, H1-4, H2AC11, H2AC7, H3C1, H3C11, H3C12, H3C13, H3C14, H3C15, H3C2, H3C3, H3C4, H3C6, H4C11, H4C15, H4C3, HAUS8, HAX1, HCFC1, HDAC2, HDGF, HES6, HIC1, HIC2, HIPK1, HLA-B, HMCES, HMGA1, HNRNPF, HNRNPH1, HNRNPH2, HNRNPH3, HNRNPL, HNRNPM, HNRNPUL1, HNRNPUL2, HOXA3, HOXC4, HPS1, HSP90AA1, HSPA1A, HSPA1B, HSPA8, HSPD1, HYCC2, IARS1, ICMT, IDS, IER5, IGF2, IGF2BP1, IGF2BP2, IGFBP5, IKZF4, IL4R, ILF2, ILRUN, INMT, INPP5E, IPO7, IREB2, IRGQ, IRS4, ISYNA1, ITGA5, ITM2C, ITPKB, JPH2, JUP, KAT2A, KCNA7, KCNC4, KCNE5, KCNJ12, KCNK5, KCTD20, KDELR1, KDM6B, KHNYN, KHSRP, KIAA1191, KIAA2013, KLC2, KLF7, KLHDC7A, KMT2B, KMT2D, KPNA4, KPNA6, KPNB1, KRT15, LAMB2, LAMP1, LAMTOR4, LARP1, LARS1, LBH, LDHA, LDLR, LDLRAD2, LENG8, LEPROTL1, LETM1, LIF, LIFR, LONRF2, LRP3, LRRC10B, LRRC59, LTB4R2, LTBP2, LTBP3, LZTR1, LZTS2, MAP3K12, MAP4, MAP7D1, MAPK1, MAPK8IP2, MARCKSL1, MARK3, MARVELD1, MAZ, MBD6, MBNL1, MCRIP2, MDGA1, MECP2, MECR, MED1, MED13L, MED20, MED22, MEF2D, MEPCE, MIDN, MIER3, MINK1, MKI67, MKNK2, MLEC, MMP14, MMP25, MNT, MPC1, MPLKIP, MRFAP1L1, MRPL51, MRPS14, MRPS26, MSH6, MTF1, MTPN, MTRFR, MYBBP1A, MYBL2, MYDGF, MYH9, MYO1C, MYRIP, NACC1, NACC2, NAGA, NARS1, NCAPD2, NCDN, NCLN, NCS1, NCSTN, NDST1, NDUFS7, NDUFV1, NECTIN1, NELL2, NEURL1, NEURL4, NFAM1, NFIB, NIPAL1, NLN, NLRX1, NME4, NOLC1, NOP2, NOXA1, NPDC1, NPTN, NPTX1, NRARP, NRBF2, NRBP1, NRIP3, NRP2, NRSN2, NTN1, NTSR1, NUAK1, NUCKS1, NUCLEOLIN, NUFIP2, NUP205, NUP210, NUP214, NUP43, NUP62, NXT1, OASL, OAZ1, OAZ2, OBI1, OLAH, OLFML2B, OLFML3, OPRL1, ORMDL3, OSBPL7, OST4, OTUB2, OTUD4, OTUD7B, P3H3, PABPN1, PAIP2B, PARD6B, PAX5, PBX2, PCBD1, PCBP2, PCSK6, PDPK1, PDXP, PDZD11, PEG10, PER1, PFKFB2, PFKM, PGAM1, PGAP3, PGF, PGRMC1, PHC3, PHF23, PHF5A, PHGDH, PHLDB3, PHLPP1, PI4K2A, PI4KB, PIGR, PIGS, PIK3CD, PIK3R3, PILRB, PINX1, PITPNA, PITX1, PKIG, PLA2G15, PLA2G4F, PLCD3, PLCH2, PLEC, PLEKHF1, PLEKHG4, PLEKHJ1, PLPP7, PLXNB2, PMAIP1, PMPCB, POFUT4, POLDIP3, POLR2L, POLR2M, POLR3H, POLR3K, POU2F1, PPARD, PPIL1, PPM1N, PPP1CC, PPP1R10, PPP1R12C, PPP1R15A, PPP1R16B, PPP2R1A, PPP6R1, PRICKLE1, PRKAA2, PRKACA, PRMT2IP, PROSER3, PRR12, PRRC2A, PRRC2B, PSD4, PSMC4, PSMD1, PSMD11, PSMD2, PSMD6, PSMD7, PSME1, PSME3, PTAR1, PTP4A2, PTPN13, PTPRT, PURA, QKI, RAB11FIP5, RAB14, RAB1B, RAB3B, RAB40C, RAB7A, RABL6, RALA, RANBP17, RANBP2, RANGAP1, RAP1A, RAPGEF2, RARS1, RASL10B, RBFOX3, RBM12, RBM15B, RBM47, RBM7, RC3H2, RCC2, RDX, REPIN1, RHEBL1, RHOV, RIC1, RIMS3, RNASEH1, RNASEH2A, RNF126, RNF145, RNF146, RNF167, RNF187, RNF26, RNF40, RNF44, RNF7, RNMT, RPL11, RPL13A, RPL29, RPL34, RPL36A, RPL7A, RPLP0, RPLP1, RPP14, RPS12, RPS14, RPS2, RPS27, RPS29, RPS3, RPS4Y1, RPS6KB1, RPS9, RPTOR, RRBP1, RRP1B, RRP7A, RS1, RTL10, RTRAF, S1PR3, SALL2, SAMD12, SAPCD2, SCAF4, SCAMP2, SCD, SCML2, SDC1, SDCBP, SEC16A, SEC31A, SELENON, SEPTIN3, SERPINH1, SESN2, SF3B2, SFPQ, SH3BP2, SH3GLB2, SH3PXD2A, SHMT2, SIRT1, SLC11A2, SLC12A7, SLC17A7, SLC19A2, SLC1A2, SLC1A5, SLC25A14, SLC25A29, SLC25A4, SLC25A42, SLC27A4, SLC35C1, SLC39A8, SLC50A1, SLC6A6, SLC9A1, SLF2, SMAD6, SMARCD2, SMC3, SMG5, SMG6, SMG7, SMO, SMPD4, SMURF1, SNIP1, SNRNP70, SNRPC, SNTB2, SNX18, SOCS1, SOD2, SON, SP1, SPATA3, SPCS1, SPEN, SPIRE2, SPSB1, SPTAN1, SPTB, SPTBN1, SQSTM1, SRCAP, SREBF2, SRF, SRGAP1, SRP54, SRRM2, SS18, SSR4, ST8SIA2, STAC2, STK35, STOX2, STUM, STX16, STX1B, SUN2, SURF4, SUV39H1, SV2A, SYBU, SYK, SYNE3, SYNGR1, SYNM, TAF5L, TANGO2, TAOK1, TAOK2, TARDBP, TBX2, TCFL5, TCP1, TCTA, TEAD3, TFCP2, TGFBR1, TGIF2, THAP1, THRAP3, TIA1, TJAP1, TKT, TM9SF3, TMED9, TMEM101, TMEM109, TMEM120B, TMEM151B, TMEM184A, TMEM185A, TMEM208, TMEM25, TMEM250, TMEM254, TMEM63C, TMEM64, TMF1, TMTC3, TNC, TNFAIP1, TNFRSF10B, TNFRSF8, TNPO1, TNPO2, TOM1, TOMM20, TOMM40, TP53INP1, TPI1, TRAF4, TRAP1, TRAPPC14, TRARG1, TRIM32, TRIM65, TRMT61B, TRNP1, TRPM2, TRPS1, TSFM, TSG101, TSKU, TSPOAP1, TTC31, TTC38, TTLL12, TTLL3, TTYH3, TUBB4B, TUT1, TXLNA, TXNDC11, U2SURP, UBA1, UBD, UBE2G2, UBE2O, UBE2Q2, UBFD1, UBL4A, UBQLN1, UBQLN2, UBR5, UBXN7, UCK1, UGT1A1, ULK1, UNC13A, UNC45B, USP21, USP32, UTRN, VANGL1, VAPB, VARS1, VAV1, VAV2, VCF1, VCPKMT, VGLL4, VKORC1L1, VMA21, VPS11, VPS37B, VPS37D, WAC, WASF2, WASHC5, WDR33, WDR47, WDR6, WNK1, WSB1, WTAP, WTIP, XPO1, XRCC5, YIPF2, YIPF6, YME1L1, YRDC, YTHDF1, YWHAG, YY1, ZBTB38, ZBTB39, ZBTB4, ZBTB47, ZBTB7A, ZC3H4, ZC3H7B, ZCCHC24, ZCCHC3, ZDHHC1, ZDHHC11, ZDHHC4, ZDHHC5, ZDHHC8, ZER1, ZFP3, ZFP36L1, ZFTA, ZKSCAN2, ZKSCAN5, ZMIZ2, ZNF207, ZNF281, ZNF286A, ZNF319, ZNF324, ZNF483, ZNF503, ZNF512, ZNF512B, ZNF518B, ZNF557, ZNF580, ZNF587, ZNF592, ZNF598, ZNF607, ZNF608, ZNF609, ZNF629, ZNF664, ZNF689, ZNF703, ZNF711, ZNF714, ZNF721, ZNF768, ZNF775, ZNF829, ZNG1A, ZNG1E, ZNG1F

Column: Table_3.xlsx-Genes_Unique_lists-Unnamed_7
Caption: using both predicted and validated targets (Supplementary Table 2 for up-regulated and Supplementary Table **3**)  Click here for additional data file
Genes (738): AAMP, AARS1, ABCC1, ABCC8, ABCG4, ACACA, ACADVL, ACAP3, ACTR1B, ACVR2B, ADARB1, ADGRA2, ADGRB2, ADGRG3, ADRA2B, AGAP2, AHNAK, AK2, AK4, ALDH1L1, ALG1, AMER1, ANAPC2, ANKRD52, ANO6, ANP32A, AP2A1, APC2, APH1A, APLN, APOL2, APP, ARFRP1, ARGFX, ARHGAP21, ARHGAP39, ARHGDIA, ARHGEF10, ARHGEF17, ARID1B, ARL8A, ATN1, ATP1B2, ATXN1, ATXN1L, ATXN3, AUTS2, B2M, B4GALT7, BAP1, BCL2, BCL2L1, BCL2L11, BCL2L2, BCOR, BCORL1, BGN, BNIP1, BPNT2, BRD2, BRSK1, BSDC1, BSN, BTBD10, BTBD2, BTG2, C15orf40, C15orf62, C1QBP, C1RL, C9orf78, CABP7, CACNB1, CACUL1, CADM1, CADM4, CAMKK1, CAMSAP2, CAPZB, CBX6, CBX7, CCDC127, CCDC171, CCDC38, CCDC47, CCDC82, CCDC88B, CCDC9, CCND1, CCNL2, CDC123, CDC42BPB, CDC6, CDR2, CEBPA, CEBPG, CELF1, CELSR3, CEP170B, CFL1, CHCHD2, CHD4, CHD7, CHMP7, CHPF, CHRNB2, CHST3, CIAPIN1, CIP2A, CKAP4, CLCN2, CLK2, CLN6, CLTC, CMTM4, CNTFR, CNTN2, COL1A1, COL4A2, COL6A2, COPA, CORO2A, COX6C, CPSF7, CRTC2, CRY2, CTDNEP1, CTDSP1, CTPS1, CUL4B, CYB5R3, CYFIP1, CYRIB, CYTH3, DAG1, DAPP1, DCAF1, DCAF5, DCAF8, DDIT4, DDX39B, DDX3X, DDX54, DEPP1, DFFA, DGCR6L, DGKQ, DHCR24, DHPS, DIRAS1, DIRAS2, DLD, DLG4, DLST, DLX4, DMD, DMPK, DNAJB12, DNMT1, DOCK9, DOK6, DOT1L, DTX4, DUSP2, DUSP7, DYNC1H1, DYNLL2, DYRK1A, E2F1, EDEM1, EEF1A1, EEF1D, EFNB2, EFNB3, EIF2B5, EIF3B, EIF3D, EIF4A1, EIF4E2, EIF4G1, ELAVL1, ELF3, ELFN2, ELL, ELMOD2, EMC10, EME2, EMP1, EMSY, ENO1, EPOR, ERF, EXOSC2, FAIM2, FAM135A, FAM135B, FAM168B, FASN, FBH1, FBLIM1, FBN2, FBRS, FBXL19, FBXO41, FCHSD1, FEM1A, FKBP10, FLNB, FMC1-LUC7L2, FOXH1, FOXP1, FSD1, FSTL3, FUBP1, FZD5, G3BP1, GABARAPL1, GABBR1, GAS1, GAS6, GATAD2B, GBF1, GBX1, GCDH, GCH1, GCN1, GGA3, GIGYF1, GIPC1, GLI1, GLYR1, GNA12, GPD1, GPN1, GPNMB, GPSM1, GPT2, GRAP2, GRB10, GRIK3, GSE1, H3-3B, H3-5, H3C15, HDHD2, HELLS, HERC2, HIC2, HMGCL, HNRNPA0, HNRNPA2B1, HNRNPF, HNRNPK, HNRNPUL2, HOOK1, HOXA10, HOXA6, HOXB3, HOXB8, HOXD9, HSPA5, HYPK, IBTK, IGDCC3, IGF1R, IGF2BP1, IL13, IL17REL, IL36R, ILF2, INO80D, INO80E, INPPL1, IP6K1, IP6K2, IRAK1, IRF3, IRGQ, IRS4, ISG20L2, ISYNA1, ITPR2, JCAD, JMJD4, JMJD8, KBTBD13, KCNC3, KCNE1, KCNJ1, KCTD2, KDM5C, KHNYN, KIF1A, KIFC1, KLHDC7A, KLHL21, KMT2A, KMT2D, KPNB1, KSR2, LAMB2, LARP1, LCN6, LDHA, LENG8, LGALSL, LGR5, LHFPL3, LIMD2, LMF2, LNPEP, LOXL2, LOXL3, LPAR2, LRFN1, LRG1, LRIG1, LRRC38, LSAMP, LSMEM2, M6PR, MAD2L1BP, MAD2L2, MAN2C1, MANEA, MAP3K10, MAP7D1, MARCHF4, MARCHF7, MAZ, MDGA1, MED16, MEF2A, MEF2D, MELTF, MEPCE, MFSD12, MFSD2B, MFSD6, MIDN, MINK1, MKI67, MKNK2, MMP11, MMP14, MOV10, MRC2, MRPL20, MRPL37, MRPL49, MRPS6, MTMR1, MXD1, MXRA8, MYADM, MYBL2, MYO19, MYPOP, MZT2A, NACC1, NACC2, NADK, NAE1, NARS1, NCAPD3, NCBP3, NCOA3, NEURL1, NFAM1, NFATC3, NFE2L1, NFIC, NFYA, NFYC, NGFR, NHLRC4, NLGN2, NME4, NOTCH2, NPAS3, NPDC1, NPTX1, NR6A1, NRARP, NRAS, NRBP1, NRL, NSD1, NSMF, NTN1, NTNG2, NUAK1, NUCKS1, NUDT21, NUDT4, NUFIP2, OAZ1, OGFOD3, OLFML2A, OPHN1, OTUB1, PADI1, PAFAH1B1, PALM2AKAP2, PAQR7, PAQR8, PARD6B, PARN, PAX2, PCBD1, PCED1A, PCNX4, PCSK5, PCYT1A, PDAP1, PDCD11, PDE1B, PDXK, PEAK1, PEBP1, PER1, PEX1, PFN1, PGAM1, PGAP6, PGGHG, PHB2, PHF1, PHLDA3, PI4K2A, PILRB, PIM2, PIP4K2C, PKD1, PKDCC, PKN3, PLBD2, PLXNA2, PLXNA4, PNKP, PNMA5, PNPLA6, PON2, POU2F2, POU3F2, PPARGC1B, PPP1CA, PPP1R10, PPP2R1A, PPP2R5B, PPT1, PPT2, PPWD1, PRDM1, PRELID1, PRIMA1, PRMT3, PRMT7, PRPF6, PRR13, PRR15, PRX, PRXL2A, PSAP, PSMB5, PSMD8, PTPN12, PTPN4, PTPRD, PTPRF, PUS1, PYGO2, R3HDM4, RAB1B, RAB3D, RAB44, RABL6, RAD9A, RAI1, RANBP1, RAP2B, RAPH1, RASAL2, RASL10B, RASSF8, RAX, RBM15B, RBPJ, RGL2, RGMB, RHBDD3, RHO, RHOB, RHOT2, RNF187, RNF43, ROCK2, RPL18, RPL27A, RPL7A, RPS2, RPS4X, RPS6KB2, RRP9, RTBDN, RTKN, RUNX2, RXFP4, SBK3, SBNO1, SCAMP2, SCARA5, SDC4, SEC16A, SELENOT, SEMA4D, SEMA4F, SERINC2, SERPINH1, SETD1B, SETD5, SGPL1, SHROOM4, SIRAL2, SIRT5, SIX5, SKA2, SLC12A9, SLC13A5, SLC25A11, SLC25A29, SLC25A6, SLC38A12, SLC39A6, SLC39A9, SLC41A3, SLC5A3, SLC6A6, SLC75A1, SLIT1, SMARCC1, SMOC1, SMUG1, SNX18, SOCS3, SOCS5, SOX4, SP1, SPATA20, SPEN, SPG7, SPPL3, SRCIN1, SRL, SRPK1, SRRM2, SRRM4, SSC4D, STAG2, STAMBP, STC2, STEAP3, STK11, STK25, STRN4, STT3B, STUM, STX16, STX3, STX7, SURF4, SUSD6, SV2B, SYNGAP1, SYNGR1, SYNGR2, SZRD1, SZT2, TACSTD2, TAF1, TANGO6, TAOK2, TARDBP, TATDN2, TBC1D5, TBCEL, TBKBP1, TBL1X, TBXA2R, TCF3, TCP11L1, TEAD2, TENM4, TENT5C, TEX2, TGFBI, TGFBR3, THBS2, THTPA, TIMM13, TJP1, TLCD2, TM4SF1, TM7SF2, TMED9, TMEM115, TMEM132E, TMEM167A, TMEM167B, TMEM184B, TMEM203, TMEM222, TMEM245, TMEM263, TMEM267, TMEM59, TMEM63C, TMEM89, TMIE, TMUB1, TNC, TNFRSF10B, TNFRSF12A, TNFSF14, TNFSF4, TNIP1, TNKS2, TNPO2, TNRC6A, TP53, TP53I11, TP53INP2, TPRA1, TRAF1, TRAF3, TRAM2, TRAP1, TRAPPC14, TRERF1, TRIAP1, TRIM21, TRIM26, TRIM41, TRIO, TRPC4AP, TSPAN1, TSPAN14, TSPAN9, TTC7A, TTC7B, TTF1, TTF2, TTPAL, TUBG1, TULP4, TUSC2, TXLNA, UBALD2, UBAP2L, UBE2W, UBE2Z, UBE3C, UBL5, UBR3, UBXN4, ULK1, UNC119, UNC5B, USP11, USP12, USP5, USP7, VANGL1, VANGL2, VASP, VCP, VPS13D, VPS18, VPS25, VPS45, VSIR, VSTM2L, VWA2, WASF2, WDFY1, WDR19, WDR6, WDTC1, WNT10A, WRAP73, XIAP, XKR7, XPO1, XRCC3, XRN2, YAP1, YWHAG, ZBTB16, ZBTB18, ZBTB20, ZBTB4, ZBTB46, ZBTB47, ZC3H11A, ZC3H4, ZC3H6, ZC3H7B, ZCCHC24, ZCCHC8, ZEB2, ZFAND3, ZFP36, ZFP36L2, ZFP64, ZFP91, ZMYM4, ZNF146, ZNF212, ZNF264, ZNF282, ZNF317, ZNF324, ZNF333, ZNF354B, ZNF385A, ZNF445, ZNF451, ZNF460, ZNF512B, ZNF513, ZNF566, ZNF638, ZNF664, ZNF703, ZNF736, ZNRF3, ZSWIM8, ZSWIM9

Column: Table_3.xlsx-Genes_Unique_lists-Unnamed_9
Caption: using both predicted and validated targets (Supplementary Table 2 for up-regulated and Supplementary Table **3**)  Click here for additional data file
Genes (442): ABCF2, ABHD10, ACTA2, ADAM19, ADAMTS1, ADISSP, AGPAT3, AHNAK, ALDOA, ALPI, ALPK3, ANKRD52, ANP32B, AP1G1, ARF6, ARHGAP18, ARHGAP35, ARHGDIA, ARL4C, ARSB, ARVCF, ASB1, ASPNAT, ATAD3A, ATG2A, ATP6AP1, ATXN7L3, ATXN7L3B, B4GALNT4, BAP1, BARX2, BAZ2A, BBS4, BCL11A, BCL2L2, BCL3, BCL7A, BGN, BHLHE40, BPNT2, BRSK2, BSN, CACHD1, CACNA2D2, CACNB1, CACNB3, CAD, CADM3, CALM3, CALR, CALU, CAMK2A, CAMK2N2, CAPN15, CASKIN1, CASZ1, CC2D1B, CCDC106, CCND1, CCND2, CCNI, CDC25B, CDC42EP1, CDC42EP4, CELSR1, CEP170, CERCAM, CHD6, CHST3, CIAPIN1, COPZ1, CORO1C, COX5B, CRIPT, CSRNP1, CST3, CST9, CTDNEP1, CTSB, CXCL14, CYBB, CYTH2, CYTH4, DAZAP2, DCAF15, DCAF7, DDB1, DIP2B, DIRAS1, DIS3L2, DLGAP4, DNAJB12, DNAJC6, DNMBP, DOK4, DPF2, DPYSL5, DUSP5, E2F1, E2F2, EFNB1, EIF2S3, EIF5AL1, ELOA, ELOVL5, EMP1, ENG, EPN3, ERBB2, ERF, ESS2, FAM167B, FAM43B, FAM50A, FBLN1, FBN1, FBRS, FHL2, FLOT2, FMNL3, FMOD, FNBP1L, FNDC4, FOSB, FXR2, FZD3, GDI1, GFER, GLRX3, GNAZ, GRIK3, H2BC5, HCN2, HCN4, HDGFL1, HECTD3, HEMK1, HERC2, HIVEP2, HIVEP3, HNRNPUL1, HRH3, HS1BP3, HS6ST1, HS6ST3, ICAM1, IER5, IGF2BP3, IGFBP7, IL17RB, ITGA5, ITGB3, ITPKB, JMJD4, JPH1, JUND, KCNK4, KDM2A, KIF6, KLHL38, KMT2A, KMT2D, KPNA1, KRT8, KRT80, KRT82, LDLRAD2, LEMD2, LGSN, LIMD2, LRRC41, LRRC8A, LSMEM2, LY6E, MACROD2, MAMDC4, MARCKSL1, MARK4, MBD4, MBD6, MDGA1, MDM4, MED22, MED28, MEN1, MKNK2, MMP14, MMP2, MN1, MNT, MRPL34, MSI1, MTA1, MTHFSD, MTMR12, MTURN, MXD4, MYADM, MYH9, MYO5A, MYOD1, NAA60, NACC2, NAGA, NAV1, NCS1, NDC1, NDEL1, NDRG3, NECTIN1, NFAM1, NID1, NOTCH3, NPTX1, NRIP3, NSD1, NSD2, NTN1, NUF2, NUMB, NXF1, OGT, OLFML2A, ONECUT2, OSBP, OTX1, PABPC4, PACSIN1, PARP14, PAX2, PCDH7, PCK2, PDGFRB, PDXK, PER2, PFAS, PFDN1, PGAM4, PGAP3, PGAP6, PGF, PGPEP1, PHETA2, PHF12, PHF2, PHKA1, PI4K2A, PIGQ, PIK3R3, PIN1, PKD1, PLPPR2, PLXDC1, PLXNA2, PLXNA4, PNPLA5, POFUT2, POU2F2, POU3F1, PPM1F, PPP1R14A, PPP1R16B, PPP1R18, PPP1R3D, PPP2R5B, PRKAB1, PRKCG, PRPF31, PRSS38, PSMB5, PTBP1, PTGES, PTGFRN, PTPN1, PTPN18, PTPRF, PURB, PVALB, RAB11FIP4, RAB34, RAB3B, RAB3D, RAB7A, RAF1, RAI14, RALY, RANGAP1, RAPGEFL1, RASL10B, RBFOX2, RBM15B, REPIN1, RFLNB, RFWD3, RGMA, RGS16, RNF41, RPL10, RPL18A, RPLP1, RPS14, RTL5, RXRA, S100A10, SACK1A, SAMD1, SAR1A, SBK1, SC5D, SCAF11, SCARF2, SCD, SCN1B, SCN2B, SCRT2, SEPTIN3, SH3BP5L, SH3GL1, SH3PXD2A, SH3PXD2B, SHMT1, SIK1, SIKE1, SKI, SLAMF7, SLC25A34, SLC27A4, SLC29A1, SLC36A1, SLC38A12, SLC4A2, SLC6A8, SLC7A1, SLC9A1, SLIT1, SNAI1, SNTB1, SNTB2, SNX4, SORCS2, SOX1, SOX10, SOX11, SOX12, SOX9, SP1, SPOCK1, SPRED1, SPRYD3, SPSB4, SRCIN1, SREBF2, SRF, SRRM2, SRSF6, ST8SIA2, ST8SIA3, STAC2, STRN4, STX12, STX1B, STX3, SUFU, SUPT16H, SUSD6, SUV39H1, SV2A, SVEP1, SYNDIG1L, SYNGR1, SYP, SYTL3, TAGLN, TAL1, TANGO2, TBC1D20, TBC1D25, TBL1X, TBX2, TEF, TFE3, THRA, THSD4, TIMP2, TIMP3, TJAP1, TMCC1, TMEM109, TMEM127, TMEM63C, TMPRSS5, TNFRSF1B, TNRC6B, TOPBP1, TOR1A, TOR4A, TP53INP2, TP73, TRAM2, TRIO, TRPC4AP, TSPAN9, TTL, TUBA1C, TUBB2A, TUBB8, TXLNA, TXNDC16, TYRO3, U2AF2, UBASH3B, UBB, UBE2O, UBL4B, UNC119B, UNC13D, UST, VASH1, VAT1, WAC, WDR73, WFDC12, WNK1, WNT16, WNT7B, XPC, ZBTB7B, ZC3HAV1L, ZCCHC24, ZER1, ZFAND3, ZFHX3, ZFP36, ZIC1, ZIC4, ZMAT5, ZNF445, ZNF592, ZNF609, ZNF616, ZNF827, ZNRF1

Column: Table_3.xlsx-Genes_Unique_lists-Unnamed_11
Caption: using both predicted and validated targets (Supplementary Table 2 for up-regulated and Supplementary Table **3**)  Click here for additional data file
Genes (316): ABCF2, ABLIM1, ACADSB, ACTB, ADIPOR2, AGTPBP1, ANKRD52, AP1B1, APH1A, AQP11, ARF6, ARGLU1, ARHGAP5, ARID1A, ARID4B, ARL6IP1, ARMC8, ATP6AP1, ATXN1, ATXN7L3, BAG2, BASP1, BCL2, BCO1, BIRC6, BNIP3L, BRD4, BRWD1, BTAF1, BTBD7, BTF3L4, BTN3A3, C14orf119, C1orf21, C2CD5, C6orf62, CADM1, CAMK2N1, CARMIL1, CASP9, CCDC14, CCDC198, CCDC57, CD4, CD40, CDC123, CDC23, CDCA8, CDK17, CELF2, CELSR3, CENPN, CEP43, CERS1, CHAC1, CLCC1, CLIP1, CLPTM1, CMSS1, COLGALT1, COPB2, COX16, CPSF2, CRAMP1, CREB3L2, CREBL2, CRIPT, CRKL, CTDSPL2, CYB5R4, DCTN4, DCUN1D2, DDX3X, DELE1, DENND5B, DESI1, DIS3, DOCK3, DPP9, DSP, ECE1, EEA1, EMP1, EMP2, ENSA, EPGN, EPHA3, ETF1, ETFBKMT, FAF2, FAM13B, FAM217B, FBXW2, FCHO2, FEM1B, FGD6, FMR1, FOXO1, FOXP1, FYCO1, G3BP1, G3BP2, GAN, GDA, GDF2, GID8, GLCE, GLIPR1, GPBP1L1, GPSM1, GRHL2, GXYLT1, H3-3B, HBP1, HIGD2A, HLF, HNRNPH1, HPGD, ID4, IGF1R, IGSF3, IKZF1, ITGB8, ITPK1, KCNAB2, KIF5C, KIFC3, KLF13, KLHDC10, KLHL20, KLHL42, KMT2A, LDHA, LDLR, LMBRD2, LMTK2, LRRFIP1, LTBP2, MACROD2, MAP1B, MAP3K21, MAP4, MAPK14, MARCHF4, MBD4, MDN1, MET, METTL27, MFHAS1, MIB1, MIER3, MKI67, MKNK2, MLXIP, MRE11, MRPS27, MSH6, MSL2, MTF2, MTMR2, MTMR9, MTR, MYO1B, MYO5A, MYPOP, NAV1, NCALD, NCBP1, NCOA2, NEGR1, NFE2L1, NME3, NOP9, NPC1, NR3C1, NR4A1, NT5DC3, NUCKS1, NUDT11, OLFM4, PCCA, PCGF5, PCNX4, PHF3, PHGDH, PIM1, PITPNA, PLAGL2, PLCG1, PLXNA4, PPT1, PRCC, PRMT2IP, PRRC2C, PSD, PTPN12, PUM2, PYCR2, RAB11FIP4, RAB21, RAB5IF, RAB6B, RALGPS1, RASSF3, RBAK, RBM12B, RBM22, RBSN, RCC1, RCOR1, RCOR3, RELT, RER1, RETREG2, RIPOR1, RIT1, ROBO1, ROBO2, RPL28, RPS21, RPS6KB1, RSRC2, RTL10, SAMD1, SAPCD2, SAR1A, SEC23IP, SEC63, SEL1L3, SEPTIN7, SERPINB1, SERPINE1, SETD1A, SH2D6, SHE, SIRT1, SLAIN2, SLC12A5, SLC16A2, SLC1A2, SLC35A3, SLC35D4, SLC39A14, SLC41A1, SLC5A3, SLC7A6, SLIRP, SMAD4, SMC2, SNRPD1, SNX29, SOX4, SP4, SPEN, SPHK2, SPRED1, SPRTN, SRF, SRRM2, SRSF3, ST6GALNAC6, STK35, STX16, SUV39H1, SYPL1, SYT16, TAB2, TANC1, TASOR2, TBCD, TBX2, TENT5A, TERF2, TFAM, TIAM1, TM4SF20, TMED1, TMEM130, TMEM170B, TMF1, TMOD1, TNFRSF10B, TPM3, TSPYL6, TTC8, TTK, TXLNG, UBASH3B, UBE3B, UROS, USP40, UTP4, VANGL1, VASH2, VEZT, VIM, VPS4B, VTI1A, WDR6, XPO1, YAE1, ZC3H14, ZDHHC20, ZFAND6, ZIC5, ZNF275, ZNF326, ZNF367, ZNF451, ZNF460, ZNF510, ZNF644, ZNF711, ZNF791, ZNF800, ZNRF2

Column: Table_3.xlsx-Genes_Unique_lists-Unnamed_13
Caption: using both predicted and validated targets (Supplementary Table 2 for up-regulated and Supplementary Table **3**)  Click here for additional data file
Genes (222): ACVR2A, AGPAT4, ANKRD33B, ANKRD52, AP3S2, ARSK, ASXL1, ATP6AP1, B4GALT1, BACH2, BAP1, BAX, BBC3, BCL2, BCL2L11, BRD2, C11orf58, C3orf18, CCM2L, CCND1, CD248, CDHR3, CDK6, CHD6, CHL1, CHMP7, CLASP1, CNNM4, CNOT8, CRLF3, CRY2, CSNK2A1, CSRNP3, CTDNEP1, DARS2, DCAF7, DHX35, DMRT2, DRD1, DUS2, EFNA5, ELFN2, FADS1, FAS, FCHSD1, FEM1A, FUT2, FZD4, GADD45A, GALNT17, GATAD2B, GNL3L, GOLGA3, GPCPD1, GRAP2, GSS, GUCD1, H2AC6, HMGN2, HNRNPAB, HOXA13, HOXB3, HPCAL4, IER2, IER3IP1, IKZF4, IPO9, JAK3, JMJD7-PLA2G4B, KBTBD12, KCNK1, KCNK5, KCTD15, KIAA1143, KLF13, LAMTOR1, LAPTM5, LDLRAD2, LIF, LPIN2, LPIN3, MACROD2, MAT2A, MDFI, MDGA1, MDM2, MEGF9, MICALL1, MIEF1, MMP24, MTFP1, MTR, NACC1, NANOS1, NCF4, NDUFB5, NEBL, NFE2L1, NR2C2, ODF2, OLFML2A, OPA3, OSMR, P2RX1, P2RY13, PAIP2B, PDCL, PDE4A, PDLIM1, PGAP3, PGAP6, PGM2L1, PHF12, PIGR, PIK3R3, PITPNA, PKD1, PKDREJ, PLA2G2F, PLCG2, PLXNA2, PLXNA4, POFUT2, POLR3D, POU2F2, PPIL1, PRADC1, PRKCA, PRRT2, PRY, PRY2, PSAT1, PSME3, PTGDR2, PTPN1, PURB, RAB11FIP4, RAB15, RAB35, RABGAP1, RAC3, RAI1, RASL10B, RDH10, RHBDL3, RIMS3, RIPPLY1, RORA, RPL10, RTL8B, RTP1, S100A7A, SAP30BP, SAPCD2, SBK1, SEC14L5, SEMA5A, SERBP1, SERP1, SESN2, SF3B1, SFRP1, SFRP5, SGCD, SH2D4A, SIGLEC9, SLC16A2, SLC1A2, SLC5A3, SLC6A17, SLC6A6, SLC7A1, SMIM14, SMO, SNX29, SNX4, SOHLH1, SOX12, SRRM2, SSR3, SUFU, TASOR2, TBC1D20, TBC1D22B, TBL1X, TCEAL1, TEAD1, TEF, TFAP2C, TFCP2L1, TFF1, TGFBR1, TMED5, TMED9, TMEM101, TMEM109, TMEM121B, TNFRSF10D, TNS3, TP53, TP53I3, TPM4, TRAF1, TRIB3, TRIM2, TRIM72, TRUB2, TTLL4, TULP1, TXNRD1, UBE3C, UNC119B, UTP15, VAMP3, VEGFA, ZNF223, ZNF445, ZNF449, ZNF502, ZNF592, ZNF69, ZNF814

Column: Table_3.xlsx-Genes_Unique_lists-Unnamed_15
Caption: using both predicted and validated targets (Supplementary Table 2 for up-regulated and Supplementary Table **3**)  Click here for additional data file
Genes (105): ADAMTS1, ADAMTS10, ADNP, AKAP12, ALDH18A1, ANK3, ANKRD17, APAF1, ASB1, ASH1L, ATAD1, ATP1A1, ATP5F1B, ATP8B2, ATXN10, BCL2L12, BEND3, C12orf57, C6orf62, CCT3, CCT5, CCT7, CDKL1, CDON, CERS1, CHCHD7, CHD9, CHORDC1, CORO1C, CSNK1D, DDX21, DRAP1, DYNC1LI2, EEF2, ESPL1, ETS2, FAM120A, FAT3, FKBP10, FMR1, FRAT1, GATA6, GATD3, GGNBP2, GIGYF2, GRSF1, HNRNPD, HNRNPUL1, HOXB4, HSP90AA1, IER5, ITGA4, KIF21A, KLHDC4, LDLR, LEMD3, LOXHD1, MAP1B, MAP3K9, MCL1, MED13L, MTF1, NCS1, NELFE, NR6A1, NSUN3, ORAI2, PABIR2, PABPC1, PATZ1, PCNT, PHF23, PITPNA, PPP1R12C, PRRC2C, PTOV1, RAPGEF2, REEP3, REV1, RNF40, RPL37A, RPS19BP1, SCRT2, SESN2, SGSH, SLCO6A1, SLFN11, SOX11, SOX4, SPEN, SRRM2, SSBP4, STK11, SUPT16H, TFAP2C, TIAM1, TM7SF2, TMEM147, TNK2, TRAF4, TRIM41, YARS1, YRDC, ZFP64, ZNF800

Column: fphys-09-00429.nxml--Target_Gene
Caption: was targeted by several miRNAs and recognized as relevant in our biological framework (Table **6**)  List of selected clusters of genes targeted by four or more up- or down-regulated miRNAs suitable for GO enrichment analysisEGFRTAGLN; MGAT4A; HNRNPA1; SLC5A3SLC1A2; SLC7A1; IGF1R; SH3PXD2BWEE1; CCND1; PTMASLC7A11; H3F3B; TMOD2STX6LASP1; H3F3B; SLC5A3; ANKRD50BCL2; H3F3BPURB; ZNF280C; WEE1PAFAH1B1SLC1A2; LASP1; ANKRD50SLC1A2SGCDONECUT2HNRNPA1IGFR1SRRM2DCAF7
Genes (17): ANKRD52, BCL2L2, DCAF7, EGFR, LASP1, ONECUT2, PLXNA4, PTMA, PURB, SEC62, SGCD, SH3PXD2B, SPEN, SRRM2, STX6, TAGLN2, ZNF280C

Column: fphys-09-00429.nxml--Central_Nodes
Genes (10): DCAF7, EGFR, FCGR1A, HNRNPA1, ONECUT2, PAFAH1B1, SGCD, SLC1A2, SRRM2, STX6
